Paper: PMC4411479
Gene lists read by software from the paper's tables and supplementary files (Rummagene). Names were converted to human gene symbols, whatever the organism studied; row order is not kept.

Column: mmc4.doc-0-Symbol
Caption: Table S1Upregulated DEGs in intestinal GC samples
Genes (486): AATF, ABCA1, ACKR3, ACTA2, ACTN1, ADAM12, ADAMTS1, ADAMTS2, ADCY3, ADGRF5, ADGRL2, AEBP1, AGPAT2, AHCTF1, AKAP12, ALDH1A3, AMOTL1, ANGPT2, ANGPTL4, ANKRD10, ANKRD11, ANKRD26, AP2B1, APOD, APOE, ARAP3, AREG, ARHGEF17, ARL6IP1, ASAP1, ASPN, ASS1, ATAD2, ATF3, ATP1B3, ATXN2, AUTS2, AXL, BAG2, BCAT1, BGN, BLVRA, BMP1, BNIP2, BRD9, C1QL1, C1QTNF1, C1QTNF5, C1QTNF6, C1R, C1S, CALCRL, CALD1, CAP2, CAV2, CAVIN2, CCDC59, CCL20, CCL3, CCL3L1, CCN1, CCN4, CCND2, CCT6A, CD14, CD226, CD248, CD300A, CD34, CD55, CD93, CDC25A, CDC25B, CDC45, CDH11, CDH3, CDH5, CDYL, CEBPD, CEMIP, CHD6, CHI3L1, CHKB, CHN1, CHRDL2, CILP, CIP2A, CLDN1, CLDN3, CLDN4, CLEC11A, CLK2, CNIH3, CNPY3, CNR1, COL11A1, COL14A1, COL15A1, COL18A1, COL1A1, COL1A2, COL3A1, COL4A1, COL5A1, COL5A2, COL6A1, COL6A3, COL7A1, COL8A1, COX6B2, CPVL, CPXM1, CPZ, CREM, CSNK1E, CST1, CTCF, CTHRC1, CTLA4, CTPS1, CTSB, CTSK, CTSL, CX3CL1, CXCL1, CXCL2, CXCL3, CXCL8, CXCL9, DCHS1, DCLK3, DDAH2, DDX25, DDX27, DDX55, DLC1, DNM1, DNMT3A, DPYSL3, DRC11, DSE, DUSP1, DUSP14, DUSP6, DYSF, E2F2, E2F3, E2F6, EDN1, EDNRA, EFEMP2, EGFL7, EGR1, EGR3, EIF1AX, EIF4G3, ELK1, ELOVL5, EMILIN2, ETS2, F12, F8, FABP6, FAM50A, FAP, FBLN2, FBN1, FBXO32, FCGR1A, FCGR3B, FGF18, FILIP1, FJX1, FKBP10, FMNL2, FN1, FOS, FOXC1, FST, FSTL1, GABBR1, GABPB2, GADD45B, GBP4, GBP5, GDF15, GEM, GJA1, GJA4, GJA5, GLA, GLI2, GLIPR1, GNB4, GNG11, GOLIM4, GP2, GPNMB, GPR143, GRAMD1A, GREM1, GRK6, GSDME, GSK3B, GTPBP4, GUCY1A1, GUCY2D, H1-4, HCRT, HES2, HIVEP2, HMGN3, HOMER1, HOXB2, HOXB7, HSD11B1, HSPA6, HSPB7, HSPBAP1, HSPD1, HTRA1, HTRA3, IDO1, IFI44L, IFITM1, IFNAR2, IGF1, IGF2BP2, IGFBP5, IGFBP7, IGSF6, INHBB, IRS2, ISLR, ITGA1, ITGA11, ITGA5, ITGA7, ITGAX, ITGB1BP1, ITGB5, ITGBL1, KCNJ2, KCNJ8, KCTD10, KCTD9, KDSR, KIFC2, KLF10, KLK7, KRT17, LAMA4, LAMB1, LAMC1, LATS2, LDHA, LHFPL6, LILRB2, LILRB3, LIPG, LMCD1, LPGAT1, LRRC20, LTBP2, MAD2L2, MAN2A2, MAST2, MAST4, MBNL1, MDC1, MDM2, MGP, MIB1, MMD, MMP14, MMP2, MOB1A, MPHOSPH10, MRC2, MRPS6, MS4A7, MSLN, MTERF3, MTR, MUC20, MYADM, MYC, MYH10, MYLK, MYOF, NACC2, NCF2, NCOR2, NEIL2, NEK7, NEXN, NFIL3, NFYA, NID2, NKIRAS2, NME1, NNMT, NOL8, NOP56, NOP58, NOTCH1, NPC1, NR4A1, NR4A3, NSUN5, NT5DC3, NUCKS1, NUDCD1, NXF1, OGFR, OGFRL1, OLFML2B, OSBPL10, P2RY6, P3H1, PA2G4, PANX1, PARP10, PARVG, PCDH17, PCSK5, PDE4B, PDGFRB, PDPN, PFDN4, PFDN6, PGM2L1, PGS1, PHF10, PHF2, PHF20, PHLDA1, PILRA, PILRB, PLA2G2A, PLAU, PLEC, PLEKHF1, PLN, PLOD2, PLSCR4, PLXDC1, PLXDC2, PLXNA1, PLXND1, PMEPA1, PNPT1, PODXL, PPIG, PPP1R1A, PPP2R5B, PPP3CC, PRELP, PRKDC, PROS1, PRR7, PSMA7, PTGIS, PTGS2, PTPN12, PTRH2, PXDN, PYGL, QRSL1, RAB31, RAB34, RAPGEF2, RARRES1, RASA2, RBFOX2, RCN1, RFTN1, RFX5, RGCC, RGS1, RGS2, RHOBTB3, RHOJ, RNF144A, RNF34, RO60, ROBO3, RPL5, RREB1, RSF1, S100A10, SAA4, SAMHD1, SCN2A, SCRG1, SDCCAG8, SDS, SEMA4C, SERPINE1, SERPINF1, SERPING1, SERPINH1, SESTD1, SFRP2, SFRP4, SIPA1L2, SLC20A1, SLC2A3, SLC38A1, SLC60A2, SLCO3A1, SMAD7, SMOC2, SNAI1, SNRNP200, SNX10, SOD2, SPARC, SPOCK1, SPTB, SRF, SRPX2, SRRM2, STK3, SULF1, SULF2, SVIL, SYNE1, SYNM, SYT11, TBC1D1, TEAD1, TEAD4, TFPI, THBS1, THBS2, THBS4, THY1, TIMP1, TIMP2, TIMP3, TMSB10, TNC, TNFAIP2, TNFAIP3, TNFAIP6, TNFRSF11B, TNFSF13, TNFSF13B, TNNC2, TP53INP2, TPM2, TPP1, TRIB3, TRIM29, TRIO, TRRAP, TTL, TUT7, UAP1L1, UCHL1, UCK1, UCKL1, UCN, UPP1, USP6, VAMP5, VCAN, VMP1, WDR43, WNT16, XPO1, XPO5, YBX3, ZEB1, ZFHX3, ZFP36, ZMAT1, ZNF251, ZNF267, ZNF331, ZNF33A, ZNF462, ZNF521, ZNF532, ZNF644

Column: main.pdf-6-Symbol
Genes (11): CA2, CCKBR, CLDN18, CLDN23, CTNNA1, DEFB1, MUC1, MUC7, OCLN, PGC, TFF2

Column: mmc6.doc-0-Symbol
Caption: Table S3Upregulated DEGs in NAT
Genes (470): A2M, A4GALT, ACACB, ACADSB, ACKR3, ADA, ADAM33, ADAMTS1, ADAMTSL1, ADGRL2, ADM, AEBP1, AFF3, AGO2, AHCTF1, AIM2, AKAP12, ALCAM, ALDH6A1, AMOTL1, ANGPTL4, ANKRD11, ANKRD26, APOBEC2, APOD, AQP4, ARHGDIG, ARPP21, ASTN2, ATAD2, ATF3, ATP1B3, ATP4A, ATP4B, ATP5ME, ATXN7L1, AUTS2, B3GAT1, B4GALT7, BAG2, BCAT1, BCCIP, BCLAF1, BDKRB2, BIRC3, BLTP1, BLTP3A, BNIP3, C5, C5AR1, C7, CA12, CA4, CAB39L, CABLES2, CAMK2N2, CARF, CASP5, CAVIN2, CCDC186, CCDC50, CCDC59, CCKBR, CCL3, CCN1, CCND2, CCNI, CD248, CD69, CD81, CD9, CD99L2, CDC42EP3, CDH2, CDYL, CEBPD, CEBPZ, CELF2, CERS4, CFL2, CHD4, CHIA, CHRDL2, CHRM3, CHST11, CISD1, CITED2, CKB, CKMT2, CLASRP, CLEC14A, CLIC2, COBL, COBLL1, COL2A1, COL4A1, COL5A2, COQ6, CPA2, CPM, CPT1B, CREM, CROCC, CSGALNACT1, CSRP2, CTCF, CTSF, CUTC, CX3CL1, CYFIP2, DCBLD2, DCHS1, DCLK3, DDIT3, DDIT4, DDX55, DENND2B, DESI1, DLC1, DMPK, DNAJC24, DNAJC28, DNAJC30, DNER, DRD5, DUOX1, DUSP1, ECI1, EDN1, EFS, EGR1, EGR3, EIF1, ELL2, EMP1, ERCC6L2, ESRRG, ESYT2, ETS2, EXOC3L4, FABP4, FADS1, FAIM, FAM107A, FBLN2, FBN1, FCHSD2, FGB, FHL1, FKBP5, FLRT1, FNDC5, FOLR1, FOS, FOXC1, FOXN3, FOXO1, FOXP1, FREM1, FST, GABBR1, GADD45B, GALNT16, GATB, GCSH, GDF15, GEM, GFRA1, GHRL, GKAP1, GLRX, GNAZ, GNMT, GOLIM4, GPR155, GPR162, GPR183, GPSM1, GRB14, GREM1, GSDME, GSTT2, GUCY2D, GYG1, HABP4, HACD1, HAGH, HBZ, HDC, HDDC2, HMGN3, HOMER1, HOOK1, HOXB1, HPCAL4, HRH3, HSPA9, HSPB2, HSPB7, HSPB8, HSPBAP1, IGFBP5, IL12A, IL6ST, INHBB, IRS2, ITGA5, ITGA7, ITGBL1, IVD, IVNS1ABP, JUN, JUND, KAT2B, KAT6A, KCNJ13, KCNJ16, KCNJ8, KHDRBS3, KIAA0040, KIFC2, KIZ, KLF10, KLF9, KLHL15, KNTC1, LEPR, LIMS2, LIN52, LIPF, LPL, LRCH4, LTV1, MAD2L2, MAMDC4, MAML2, MAN2A2, MAP1LC3A, MAST4, MBIP, ME3, MED13L, MELTF, MGP, MIB1, MID2, MRC2, MRPL55, MRPS6, MS4A7, MSX1, MTIF2, MTR, MYC, MYCBP2, MYLIP, MYLK, MYOC, N4BP2L2, NAP1L4, NDUFAF4, NEXN, NFIB, NFKBIA, NIBAN1, NIN, NKD2, NKX2-5, NNMT, NOL8, NPHP4, NPPC, NPY1R, NQO2, NR2F2, NR4A1, NR4A3, NSA2, NSDHL, NSUN5, NT5DC1, NT5DC3, NUCB2, NXF1, OFD1, OGN, OPRL1, OXCT1, PABPC4, PARP10, PCDH17, PCOLCE, PCOLCE2, PCSK5, PDE3A, PDE4B, PDGFRB, PDHA1, PDK4, PER1, PFDN6, PHF10, PHYHIP, PI4KA, PIK3R1, PIK3R3, PILRB, PIP5K1C, PITPNC1, PLA2G4B, PLA2G6, PLAAT5, PLEKHF1, PLN, PLOD2, PLPP3, PLSCR4, PLTP, PLXDC2, PLXNB1, PNISR, POU3F1, PPARGC1A, PPIG, PPP1R12B, PPP1R1A, PPP3CC, PPP4R4, PPP6R1, PRELP, PRKACB, PRKD1, PTGER3, PTGIS, PTGS2, PTP4A3, PTPRM, PTX3, R3HDM1, RAB11FIP2, RAD51C, RAMP1, RANBP17, RASA2, RASGRP2, RAX, RB1CC1, RBM6, RBP7, RCBTB1, RCOR3, REC8, RGCC, RGN, RGS1, RGS2, RGS5, RHBDF2, RHOB, RHOBTB3, RNMT, RO60, RPS6KA5, RREB1, S100A12, SAYSD1, SBSPON, SCAPER, SCN2A, SERPINA5, SERPINE1, SERPINI1, SETBP1, SFRP1, SFRP2, SGK1, SGSM2, SH2D3C, SHOX2, SIK2, SLC25A28, SLC25A4, SLC38A1, SLC45A1, SLC4A2, SLC5A5, SLC7A2, SMOC2, SMOX, SMTN, SNRNP70, SOX17, SPACA1, SPTBN5, SRF, SRSF1, SRSF5, SRSF6, SSTR3, ST6GAL1, STRBP, SULT2A1, SYNE1, SYNM, SYNPO2, SYT13, TACC1, TASOR, TAX1BP1, TBC1D15, TBC1D32, TBC1D4, TBCA, TBX2, TCIM, TFPI, TGFB1I1, TGFBRAP1, THBS1, THBS2, THEMIS2, TIMP2, TIMP3, TJAP1, TLE3, TLR4, TMEM259, TMTC1, TNFAIP3, TNFSF13, TNKS, TNNI2, TNS1, TNXB, TOX, TPCN2, TPD52L1, TPM2, TRIM17, TRIM50, TSC22D1, TSHZ2, TSHZ3, TSPAN3, TTL, TUBG2, UBE2G2, USP36, USP47, VEGFD, WASF3, WDR37, WDR91, XPA, ZAN, ZBED3, ZBTB16, ZBTB20, ZEB1, ZFAND5, ZFHX3, ZFP36, ZKSCAN8, ZMAT1, ZMYND8, ZNF331, ZNF426, ZNF451, ZNF532, ZNF644

Column: mmc7.doc-0-Symbol
Caption: Table S4Downregulated DEGs in NAT
Genes (575): AACS, ABCC3, ABCC5, ABHD6, ABLIM1, ACAA2, ACAT2, ADGRG2, ADIRF, ADRA2A, AGO1, AGPAT5, AGR2, AGTRAP, AHNAK, AK5, AKR1B10, AKR1C1, ALDH2, ALDH3A2, ALDH3B1, ALDOC, ANAPC7, ANO1, ANO9, ANXA10, ANXA3, ANXA4, AP1AR, APBB1IP, APOBEC1, ARHGAP32, ARL6IP1, ARPC1A, ASF1B, ASPN, ATIC, ATP10B, ATP2A3, AURKB, B3GALT5, B3GNT3, B4GALT4, BACE2, BCAP31, BCAR3, BCAS1, BHLHE41, BIN3, BLTP2, BLVRB, BMAL2, BMP5, BPTF, BRI3BP, BTBD10, BTNL3, BUB1B, C19orf33, CA2, CACNG2, CALM2, CANT1, CAPG, CAPN9, CAPZA1, CARD6, CASP7, CAST, CBFA2T3, CBFB, CCDC54, CCNA2, CCNB1, CCNB2, CCND1, CCNDBP1, CCRL2, CD164, CD3G, CDCA7, CDCP1, CDH23, CDH24, CDKN3, CDS1, CEACAM5, CEACAM6, CES1, CES2, CFAP61, CFL1, CHGB, CHMP2A, CHMP5, CIAO2B, CIB1, CKAP2, CKAP4, CKS2, CLIC1, CNTNAP5, COA4, COL4A6, COPZ1, COQ6, COXFA4L3, CPB1, CPD, CRIP1, CRK, CSTA, CSTB, CTNNA1, CTNNA2, CTNNBL1, CTSE, CTSH, CXCR4, CYB5B, CYP2C18, CYP2S1, CYP4F12, CYP4F3, DAPK2, DAZ2, DBI, DBR1, DCAF12, DCTN1, DCTPP1, DDC, DDN, DEFB1, DENND11, DGAT2, DGCR2, DHFR, DHRS9, DHX37, DNAJC5, DNASE1L2, DOP1B, DPCD, DSC2, DSG2, DTX4, DUSP18, DYNLL1, DYNLT1, DYRK2, EBP, EDIL3, EI24, EIF4E2, EIF4EBP1, EIF6, ELF4, ELL3, ELOVL1, EMP2, ENTPD3, EPDR1, EPS15L1, EPS8L1, ERBB2, ERBB3, ERO1A, ETNK1, ETV5, EVI2A, EXT1, F2RL1, F5, FAM120AOS, FAM171A1, FAM199X, FAM3B, FARP2, FBLIM1, FCGBP, FDFT1, FDPS, FERMT1, FGFBP1, FGFR2, FHL2, FKBP1B, FLNB, FOXA2, FOXA3, FPR3, FRAT1, FUCA1, FUT3, FUT4, FXYD3, GABBR2, GABRG2, GALE, GALNT10, GALNT12, GALNT4, GALNT5, GALNT6, GALNT7, GALP, GCNT3, GDAP2, GLRX3, GMDS, GNA14, GNPDA1, GOLM1, GPR50, GPRC5B, GPX2, GRK4, GRTP1, GSDMB, GSKIP, GSTO1, GSTP1, GSTT4, GTF2E2, H2AC6, H2AZ1, HACD3, HCCS, HES1, HEXB, HIGD1A, HMGB1, HMGCR, HNRNPAB, HNRNPF, HNRNPU, HOXA1, HOXA7, HPGD, HSD17B11, HSFY1, HTATIP2, IDH1, IFI27, IFNGR2, IL10RB, IL18, IL1R2, IL1RN, IL5RA, IL7, ILRUN, IMP3, IMPA2, INPP5F, INSM1, ITPKA, ITPR3, JPT1, JPT2, JTB, KBTBD7, KCNJ12, KCNJ15, KCNK1, KCNK5, KCNN4, KCNS3, KCTD14, KDELR2, KDELR3, KDM2A, KHNYN, KIF16B, KIF20A, KLK10, KPNA2, KRT18, KRT19, LAMA3, LAPTM4B, LGALS3, LGALS4, LGALS9, LIMA1, LIMK2, LIPA, LPCAT3, LSM4, LSM6, LST1, LTA, LYZ, MAL2, MANSC1, MAP7, MAPK14, MARCHF4, MARCKSL1, MBD2, MBD3, MBOAT2, ME1, MED27, MEIS1, MEST, MFNG, MGAT2, MGLL, MGST2, MGST3, MIEN1, MKI67, MKRN3, MMP1, MRAP2, MRPL24, MRPS35, MS4A8, MSMO1, MTMR1, MUC17, MUC7, MYCN, MYH2, MYO1A, MYO5B, NAB1, NCOA4, NEUROD1, NMT2, NMU, NOL4L, NOP10, NOS1, NPC2, NQO1, NR1D1, NRG4, NUDT6, OASL, OCLN, OGT, OIP5, OR5V1, ORMDL2, OSTF1, P3H2, PAK1, PAK1IP1, PAQR8, PCCA, PCDHB15, PCSK1, PCSK1N, PCSK2, PDIA4, PEMT, PERP, PEX16, PEX5, PF4V1, PGAP3, PGAP4, PGK1, PIGC, PIR, PLA2G10, PLAAT2, PLAC8, PLEK2, PLEKHG2, PLGRKT, PLLP, PLPP2, PLXNA2, PLXNA4, PNOC, PODN, POF1B, POLD4, POLE3, POLR3K, PPIA, PPIC, PPID, PPL, PPM1D, PPM1J, PPME1, PPP1R1B, PRC1, PRDX1, PRIM2, PRMT5, PRPSAP2, PRR4, PRUNE2, PSMA5, PSMA6, PSMB7, PSMC2, PTDSS1, PTK6, PTPRR, PUDP, QSOX1, RAB11FIP1, RAB27A, RAB27B, RAB37, RAB3B, RAB40B, RAC1, RAD51D, RAG1, RALA, RAN, RAP2B, RAPGEFL1, RASAL1, RASEF, RCC2, RCOR1, RDH11, RGR, RHBDL2, RHOA, RIBC2, RIPK4, RIT1, RNASE1, RNASE4, RNASEH2A, RNF24, RP2, RPA3, RPE, RPL13, RPL39L, RPS3, RTCB, RUSC1, RXRG, S100A11, S100A14, S100A16, S100A6, S100P, SCD, SCG3, SCG5, SCGB1D2, SCGB2A1, SCGN, SCNN1A, SDC1, SDCBP, SDCBP2, SDF2, SDR16C5, SEL1L, SERPINB5, SERTAD2, SH3BGRL2, SH3RF1, SLC16A1, SLC16A10, SLC16A9, SLC22A23, SLC25A24, SLC2A10, SLC35A1, SLC35A2, SLC35D1, SLC35D2, SLC39A11, SLC44A1, SLC44A4, SLC4A8, SLC5A1, SLC6A12, SLC6A20, SLC9A1, SLPI, SMIM8, SMPDL3A, SMR3A, SNRPD2, SNX14, SNX7, SORL1, SORT1, SOX9, SP1, SPATA2, SPATS2L, SPINK1, SPINT2, SPRED2, SQOR, SRD5A3, SST, ST6GALNAC2, STBD1, STK24, STK39, STS, STX18, STX3, STX6, STYK1, SUCNR1, SUN1, SUV39H2, SYPL1, SYTL4, TACSTD2, TALDO1, TAX1BP3, TES, TLR9, TM4SF4, TM4SF5, TM9SF2, TMED10, TMED3, TMEM14A, TMEM14B, TMEM258, TMEM38A, TMEM63A, TMEM9B, TMPRSS3, TMPRSS4, TNFSF10, TPGS2, TPR, TPRA1, TRIM16, TRMT10A, TSPAN1, TSPAN5, TSPAN8, TSPO, TST, TTC7A, TTLL2, TTPA, TUBA1B, TUSC3, TVP23B, TXNDC12, TXNDC9, TXNRD1, TYMS, UBE2A, UGDH, UPK1B, VAMP8, VDAC1, VGLL4, VIL1, VWA5A, WDR1, YWHAH, YWHAZ, ZDHHC3, ZDHHC5, ZFP64, ZHX3, ZMIZ1, ZNF200, ZNF552

Column: mmc5.doc-0-Symbol
Caption: Table S2Downregulated DEGs in intestinal GC samples
Genes (714): AACS, AADAC, ABCA8, ABCC5, ABCD3, ABHD2, ABHD3, ABHD6, ABLIM1, ACAT2, ACSM1, ADAM28, ADGRG2, ADGRL3, ADH7, ADHFE1, ADIPOR1, ADIPOR2, ADRA2A, AGR2, AK5, AKR1B10, AKR1C1, AKR1C4, AKR7A2, ALDH1A1, ALDH2, ALDH3A1, ALDH3A2, ALDH3B1, ALDOC, ALG2, ALG9, ANG, ANO1, ANO9, ANXA10, ANXA3, APBB1IP, APEH, APOB, APOBEC1, APOBEC2, ARFIP2, ARHGAP12, ARHGEF28, ARPC1A, ARPC2, ASAP2, ASB8, ASL, ATG13, ATP2A3, ATP4A, ATP4B, ATP5PO, ATP8B1, B3GALT5, B3GNT3, B3GNT7, B4GALT4, BANP, BCAR3, BCAS1, BCL2L14, BCL2L2, BEX1, BHMT, BLNK, BLVRB, BMP2, BPTF, BRK1, BTNL3, CA2, CA9, CACNA2D2, CANT1, CAPN13, CAPN2, CAPN9, CARD6, CASP10, CASP6, CASP7, CBFA2T3, CBX5, CCKBR, CCNDBP1, CCNG1, CCR3, CD163L1, CD164, CD59, CDC50B, CDH23, CDS1, CEACAM19, CEACAM5, CES1, CES2, CFL1, CHDH, CHGA, CHGB, CHMP2A, CHMP5, CHPT1, CILK1, CIRBP, CKAP4, CLDN18, CLDN23, CLINT1, CLPTM1L, CLTRN, CLU, CMTM4, CNNM4, COL4A6, COPA, COQ8A, COTL1, COX11, COX17, COX5B, COX7A2L, CPD, CRIP1, CRK, CRYL1, CSTA, CTDSPL2, CTNNA1, CTNNBL1, CTNND1, CTPS2, CTSE, CXADR, CXCL14, CXCR4, CYB5A, CYB5R1, CYP2C18, CYP2S1, CYP4F12, CYSTM1, CYTIP, DAD1, DAPK2, DAZ1, DAZL, DBI, DCAF12, DCTD, DCTN1, DCTN2, DDC, DEFB1, DENND11, DEPTOR, DGCR2, DGKD, DHRS3, DHRS4, DHRS7, DHRS9, DHX32, DNAJB2, DNAJB9, DNAJC5, DNASE1L2, DNMBP, DR1, DSC2, DSG2, DTX4, DUOX1, DUS1L, DYNLL1, EDEM1, EFCAB14, EGF, EHHADH, EI24, EIF2AK3, EIF3K, EIF3L, EIF4E2, EIF6, ELF4, ELL3, ELOVL1, ENPP2, ENTPD3, ENTPD5, EPN3, EPS8L1, ERN2, ERO1B, ETNK1, ETV5, F13A1, F2RL1, FA2H, FABP5, FAM3B, FAM3C, FARSB, FBLIM1, FBP1, FBP2, FBXO8, FCGBP, FDFT1, FGFR2, FHL2, FKBP1B, FLII, FLNB, FMOD, FNDC3A, FOXA2, FOXA3, FOXJ2, FPR2, FRAT1, FRK, FUCA1, FUT1, FUT2, FUT3, FUT4, FUT8, FUT9, FXYD3, GALE, GALNT10, GALNT11, GALNT12, GALNT5, GALNT6, GALNT7, GATA6, GATM, GBA1, GC, GKN1, GLCE, GLUL, GMDS, GNA14, GNG7, GOLM1, GOLPH3L, GORASP1, GPD1L, GPR160, GPR18, GPR35, GPR68, GPRC5B, GPRIN2, GPX2, GPX3, GRK5, GSN, GSPT2, GSR, GSTM3, GTF2E2, H2AC6, HACD3, HACL2, HADH, HAPLN1, HAS1, HDAC7, HDHD2, HDLBP, HGD, HIGD1A, HK1, HMGCL, HMGCR, HOMEZ, HOOK2, HOXA1, HPGD, HTATIP2, ID4, IDH1, IER3IP1, IFI27, IGBP1, IGSF3, IL10RB, IL1R2, IL1RN, IL5RA, IMPA2, ING4, INPP5F, INSIG1, INSM1, INTS5, IRF4, ISL1, ITPKA, ITPR3, JCHAIN, JTB, KBTBD7, KCNB2, KCNE2, KCNJ12, KCNJ15, KCNJ16, KCNK1, KCNK10, KCNK17, KCNK5, KCNN4, KCNS3, KCTD14, KDELR2, KDELR3, KGD4, KHNYN, KIAA0825, KLF2, KLRB1, KRT20, LALBA, LAMTOR3, LASP1, LGALS4, LGALS9, LGMN, LIG3, LIMK2, LMO4, LPCAT3, LRP10, LRRC59, LSM4, LSM6, LST1, LTA, LTF, LYZ, MAFK, MAGI1, MAGI3, MAL, MAL2, MAMDC2, MANBAL, MANSC1, MAOA, MAP3K10, MAP7, MAPK13, MARVELD2, MCEE, MCF2, ME1, ME2, MFNG, MGAT2, MGLL, MGST2, MGST3, MKRN1, MKRN3, MPC1, MPDU1, MRPL24, MRPL27, MS4A2, MS4A8, MSMO1, MSRA, MT1E, MTFR1, MTMR1, MUC1, MUC7, MYCBP, MYCN, MYO1A, MYO5B, MYO5C, NAB1, NAGPA, NCOA4, NDRG1, NDUFA10, NDUFA8, NDUFB8, NDUFS7, NECAP1, NECTIN3, NEFL, NELL1, NEUROD1, NMT2, NMU, NOP10, NPRL2, NQO1, NR0B2, NR1D2, NR2F6, NR3C2, NRG4, NTN4, NUDT16L1, NUDT6, OASL, OCLN, OGT, OPCML, ORM2, ORMDL2, OSBP, OTC, P3H2, PAFAH2, PAK1, PAMR1, PBLD, PCCA, PCDHB15, PCSK1, PCSK2, PCSK7, PELI2, PER3, PEX16, PEX2, PEX7, PF4V1, PGAP3, PGC, PGPEP1, PGRMC2, PHKB, PHYH, PIGC, PIGO, PIGR, PIP4K2C, PIP5K1B, PIR, PKIB, PLA2G10, PLAAT2, PLAC8, PLCXD1, PLEK2, PLEKHB2, PLEKHG2, PLLP, PLPP5, PLXNA4, PNLIPRP2, PODN, POLD4, POU2AF1, PPA2, PPFIBP2, PPOX, PPP1R11, PPP2R3A, PPP6C, PRDM16, PRDM5, PRDX5, PRKCD, PRR4, PRSS8, PRX, PSCA, PSD3, PTGER2, PTK6, PTPN3, PTPRF, PTPRH, PTPRN2, PTPRR, PTS, PTTG1IP, PUDP, PXMP2, QSOX1, RAB1A, RAB26, RAB27A, RAB37, RAB3D, RAB8A, RABAC1, RAD51B, RAG1, RAP1GAP2, RASAL1, RBM4, RBSN, RCC1L, RDH12, REG1A, REG3A, RER1, RETSAT, RGR, RHBDL2, RHOA, RHOBTB1, RILP, RIPK4, RNASE1, RNF103, ROS1, RPE, RPL17, RPL18A, RPL39L, RPS3, RPS6KB2, RTCB, RXRG, S100A14, S100P, SAMM50, SAR1B, SCG3, SCG5, SCGB2A1, SCGN, SCNN1A, SCP2, SDC1, SDCBP2, SDF2, SDR16C5, SDR42E1, SEC11C, SEC16A, SEC23IP, SEC24D, SEC61A1, SELENOK, SERGEF, SERP1, SERTAD2, SF3B5, SGK2, SH3BGRL2, SH3RF1, SIDT2, SIT1, SLC16A1, SLC16A10, SLC16A9, SLC25A3, SLC25A5, SLC28A2, SLC2A10, SLC30A6, SLC31A1, SLC35A1, SLC35C1, SLC35D2, SLC35E2B, SLC38A6, SLC39A11, SLC39A14, SLC41A2, SLC44A2, SLC4A4, SLC6A12, SLC7A11, SLC7A8, SLC9A1, SLCO2A1, SLCO4C1, SLITRK6, SLPI, SMCO4, SMPDL3A, SMPDL3B, SNAP25, SNIP1, SNU13, SNX14, SNX24, SOSTDC1, SPAG16, SPATS2L, SPCS2, SPCS3, SPINK1, SPINT2, SPRED2, SQOR, SRPRB, SSR2, SST, ST3GAL5, ST6GAL1, ST6GALNAC2, STARD10, STBD1, STK24, STS, STT3A, STX18, STX3, STX8, STYK1, SUCLG2, SULT1C2, SUN1, SV2C, SYTL2, SYTL4, TAGLN2, TALDO1, TAX1BP3, TCEA3, TCN1, TEF, TENM2, TENT5A, TES, TFCP2L1, TFF2, TGM4, TINF2, TLE4, TLR3, TM4SF4, TM4SF5, TM9SF1, TM9SF2, TM9SF3, TMBIM4, TMBIM6, TMED3, TMEM131, TMEM14A, TMEM14B, TMEM14C, TMEM167B, TMEM38A, TMEM41B, TMEM54, TMPRSS2, TNFRSF17, TOM1L1, TPD52, TPRA1, TRIM16, TRMT11, TSKU, TSPAN1, TSPAN5, TSPAN8, TSPO, TST, TTC7A, TTR, TVP23B, TXNDC5, UAP1, UBA52, UBE2J1, UBL3, UGDH, UGT1A6, UNC50, UPK1B, UQCR10, UST, VAMP8, VDAC1, VIP, VPS26C, VPS37C, VSIG2, VWA5A, WASL, WDR37, WNT5B, WSB2, XBP1, XK, XRCC1, YWHAH, ZBTB22, ZBTB43, ZBTB48, ZDHHC3, ZDHHC4, ZHX3, ZNF10, ZNF200, ZNF211, ZNF616, ZNF627, ZNF630, ZNF85
